Paper: PMC12025595
Source: Rummagene, which extracts columns of genes from supplementary tables. Genes are given as human symbols even where the study used another organism, and not in the table's order.

Column: cells-14-00616.nxml-Table_2-Validated_Target
Genes (8): CXCL8, FOXK1, IGFBP2, SLC2A1, SND1, STAT3, YBX1, ZNF331
